Paper: PMC5992876
Gene lists read by software from the paper's tables and supplementary files (Rummagene). Names were converted to human gene symbols, whatever the organism studied; row order is not kept.

Column: 12967_2018_1504_MOESM1_ESM.docx-0-Genes
Caption: enriched pathways and ontology term were a p value less than 0.05 (Additional file **1**)  Additional file 1: Table S1. Gene set enrichment analysis. Table S2. Summary of SNPs and Indels identified in the 7 BRCAx sequenced Tunisian breast cancer families. Table S3. Putative predisposition family-specific genes in several WES studies using the family-based approach
Genes (16): ATP10B CALCOCO2 DDX6 DNAH3 KAT6B LRRK2 MMS19 NOTCH2 PDE4DIP PHIP PHKB PIGN PINK1 RASSF2 SPPL3 TH

Column: 12967_2018_1504_MOESM1_ESM.docx-2-Current_study
Genes (11): CALCOCO2 CFTR DNAH3 HSD3B1 ITIH2 MMS19 PABPC3 PBK PPL RASSF2 ZNF677

Column: 12967_2018_1504_MOESM1_ESM.docx-2-Lynch_et_al_2013
Genes (8): AVIL DDX6 DHX57 GALNT9 KAT6B KIAA1586 LRRK2 MXRA5

Column: 12967_2018_1504_MOESM1_ESM.docx-2-Noh_et_al_2015
Genes (6): ACCS CCNF SPPL3 SRL TH XCR1

Column: 12967_2018_1504_MOESM1_ESM.docx-2-Noh_et_al_2015_1
Genes (5): ABCA10 CHST15 GRIP1 NBPF10 PABPC3

Column: 12967_2018_1504_MOESM1_ESM.docx-2-C_Kim_et_al_2016
Genes (6): KRTAP21-3 NBPF10 NPIPB13 PABPC3 PDE4DIP VPS35L

Column: 12967_2018_1504_MOESM1_ESM.docx-2-C_Kim_et_al_2016_1
Genes (6): BCLAF3 CCDC7 NBPF10 NPIPB11 PABPC3 SMIM13

Column: 12967_2018_1504_MOESM1_ESM.docx-2-C_Kim_et_al_2016_2
Genes (6): GAGE2A NPIPB11 PHIP SLC15A5 VPS35L ZNF750
